Paper: PMC6127299
Gene lists read by software from the paper's tables and supplementary files (Rummagene). Names were converted to human gene symbols, whatever the organism studied; row order is not kept.

Column: 41598_2018_Article_31215.nxml--Mammalian_CYP450_required_for_metabolite_production
Caption: known metabolites from standard substrates in C. elegans. The results are shown in Table **1**  The concentration of known metabolites of the test compounds produced in C. elegansCYP1A2CYP2C8/9/194.5CYP2C9CYP2C1940CYP2D6228CYP3A4
Genes (5): CYP2C19, CYP2C9, CYP3A4, CYP1A2, CYP2D6
